Gene lists read by software from the paper's tables and supplementary files (Rummagene). Names were converted to human gene symbols, whatever the organism studied; row order is not kept.

Genes (42): BMERB1, CAMK2N1, NUDT3, TOMM20, GNB1, PSAP, RGS4, DNAJC6, PEG3, ATP6V1B2, GUK1, SELENOW, TMSB4X, PRKAR1A, APLP2, SV2A, CCDC85B, IFI6, BEX3, RFX3, ATP6V1A, SOD2, R3HDM1, UCHL1, TSPYL1, PLD3, PNMA2, YWHAG, SYT1, MAP1B, RCAN2, CALM3, GAS7, SLC8A1, SPOCK1, ATP6V0C, CPLX2, VAMP2, AK5, DDX24, PCSK1N, NGRN
Column: 401_2026_2981_MOESM4_ESM.xlsx-EX_E4_vs_E3_LBsur_L6-Gene

Genes (145): JUND, PTPRD, ZNF706, IFI6, TRMT11, TOMM20, TAPBP, NYAP2, BAALC, CKB, FLRT2, SNCA, ATF7IP2, AGAP1, HPCAL1, GUK1, GAB1, NUDT3, FAM135A, DAB1, DIAPH2, HPRT1, RAMP1, NDRG4, CAPZA2, PDXK, DNAJB1, CADPS2, JMJD1C, ATCAY, SPOCK2, ZNF804A, SNX13, PNMA2, PRKAR1A, ATRNL1, IDS, NGEF, MMP16, TIMP2, EVL, NGRN, BMERB1, NCDN, ASPNAT, R3HDM1, SLC24A2, MARCKS, PTK2B, CCDC92, ABR, PHF10, GRIA4, SYN2, ARL5A, EGLN1, PTPRS, BTBD7, CCK, TASOR, CAMK2A, TOP6BL, PCSK1N, ITM2C, MTCH1, CCDC85B, MTERF1, FAT3, IFNAR1, AEBP2, GCC2, SHC3, PALM, AAK1, BCAP29, PAK3, PIAS1, DNAJC5, PCLO, STXBP5L, NPTXR, MDM4, CYRIB, TPPP, PLEKHA5, UNC13C, TAB2, EXOC6, CALM3, PURA, UNC80, ENO1, RHEB, JPH4, SOD2, TNK2, ATP6V0C, DNAJC6, CABP1, FMN1, MGST1, SKIL, GSTP1, PRRC2C, RNPC3, FAM107A, ZBTB7A, CLIP2, GLRB, CPLX2, TMSB4X, MLIP, CNTN3, GRM7, DIRAS2, GNB1, FAM171B, MAPK10, QDPR, CTSB, PTPN12, NDST3, SDC3, AGPAT4, PTPRT, EIF1, KCNAB2, PSAP, DSCAM, MKLN1, CEP126, SPATS2, LRRTM4, ZNF385B, PTEN, ARHGAP21, EXOC6B, NPTN, RBM25, NPDC1, PTMS, OLFM1, SAT1, MAPK1IP1L, CFL1
Column: 401_2026_2981_MOESM4_ESM.xlsx-EX_E4_vs_E3_LB-_L1-Gene

Genes (270): EVI5, RHOB, SNX9, DNAH7, MAP4K5, ST13, TTC39C, MAGI2, DSCAM, BMERB1, P2RX7, TSPYL1, SPOCK2, CCND3, ATM, KIF5C, ZBTB7A, SOD2, KIAA1958, CLK1, LZTS1, CHRM2, SOD1, GHR, VOPP1, TOMM20, CCDC92, GAK, PHYHIP, PCDH11Y, HNRNPA2B1, ADAR, MPZL1, DNM1, RFTN1, SLC41A2, SCN9A, CCDC30, TPPP, PTPN12, GRIN1, ATL1, GSTP1, ENO1, PLAAT1, SPOPL, EPHA3, CNOT6L, TRAF3, FUT9, CNTN3, CLSTN1, PRRC2C, PPP2CB, ASPNAT, TAPBP, PNMA2, LAMP1, SPATS2, NPDC1, PACSIN1, PPA1, AFF1, BCAN, EGLN1, GNG7, TNK2, FOXO3, AVL9, HTR1E, JPH4, NGRN, TSGA10, PCNX2, SIPA1L1, PIAS2, TAFA2, USP25, RNPC3, TET2, NHERF2, CACNA1C, NCAN, FOXP2, SMAD5, QDPR, MYT1, CHST9, NUDT3, PTCHD1, KCNK2, CAPZA2, R3HDM1, PTMS, FXYD6, STK38, SNCA, TOX, BAIAP2, FAM107A, ASXL3, UNC80, KCNMB2, DYNLL1, IRAK1BP1, PPP2R5A, PRKAR1A, STX12, PDZD2, NUAK1, DIRAS2, NFIX, SERF2, HPCAL1, UNC13C, FAM219A, PKM, PTK2, ARMC9, MAP1A, ABR, ITSN1, PURA, IDS, NCS1, CEBPD, KIF6, ATF7IP2, EGFL7, OPCML, PCLO, ICA1L, SLAIN2, MYL6, CEP126, PKIG, MAP2, BAALC, CLIP2, GNB5, ANKRD33B, SIRPA, KDM4C, DNAJC6, MLIP, CCK, EXT1, INVS, MARCKS, TRMT11, KANSL1L, USP31, PLCG2, GAS7, TAB2, NAV3, NCDN, UBXN2A, CDH6, MTCH1, ARPP21, THY1, RAMP1, SAT1, FCGBP, ZNF146, MMP24OS, FAR1, NFATC3, GNB1, PTPRS, CCDC85B, UCHL1, ITPK1, SCD, UNC13A, MARCKSL1, TMEM178B, NDUFV2, POLR2F, GAB1, OLFM1, GREB1L, AFF2, CEP112, FMN1, CTSB, PCSK1N, NOVA1, STOX1, SLC23A2, RAB40B, SEL1L, SCN3A, CDC14B, SQSTM1, SLC3A2, MDM4, ATP2B2, CAMK2B, ZFYVE16, NPTN, ETS2, ZNF638, GNAQ, STX6, SYT14, KCTD12, AGPAT4, CYSTM1, NDUFA13, AK5, DNAJC5, ACTN4, PFN1, NSG2, ZNF708, LINGO1, RAB6B, SPTBN4, RNASEH2B, SKIL, CRIP2, BCL2L1, SEPTIN9, CHLSN, AGAP1, LY6E, LRFN5, GUK1, MGAT4C, ITM2C, KCNAB2, SCAMP5, ADCY2, AIDA, REEP5, JMJD1C, PLEKHA2, CYP1B1, BHLHE40, CSTPP1, ENO2, NGEF, STXBP6, GNAO1, PRR16, ST7, SLC2A13, ZMAT1, CLEC2D, TOP6BL, NPTXR, TMEM65, JUND, EIF3A, RHEB, ATP5F1E, CFL1, ZC3H12C, QSER1, LRRC4C, PLD3, KLF9, DNAJB1, IFI6, RAB7A, ATP6V0C, NKAIN2, SDC3
Column: 401_2026_2981_MOESM4_ESM.xlsx-EX_E4_vs_E3_LB-_L23-Gene

Genes (377): ADCY2, KIFAP3, CCDC30, SLC3A2, ZNF638, ICA1L, TSHZ2, ANKRD11, LGALS1, CAMK2A, NDUFA13, PATJ, DNAH7, SYT11, SIPA1L1, SCD, PKM, RHOB, ATP5F1E, NGEF, RAB40B, STK24, MAGI2, MAN2A1, NCDN, GRIA2, PAK3, CCDC85B, SORBS2, HSPA12A, SCD5, ST8SIA1, TTC39C, RHEB, ZNF706, JMJD1C, DDX24, AEBP2, ZFYVE16, RFTN1, SYT14, CLEC2D, GABRG3, CSTPP1, ZNF148, FUT9, NCAN, EPS15, DIRAS2, DENND1B, GUK1, MIS18BP1, RANBP17, AGPAT4, BEX3, EXT1, MDM4, INSYN2B, ATP6V0C, CCND3, ITPK1, ATL1, GABRA4, P2RX7, FEZ1, RNPC3, PLEC, MIF, ATF7IP2, CEP126, TAFA2, ADAR, TENT4B, UNC5C, UBXN2A, ANKS1B, CHORDC1, KCTD16, KIDINS220, AFF2, TAX1BP1, ARMC9, SLAIN2, HERC4, GRM7, PTPRT, ITSN1, EGLN1, ENO1, ZNF451, KLF9, CAPZA2, CTSB, SUN2, SCAMP5, STK38, QDPR, JUND, MGAT4C, USP25, PPP2R5C, SMG1, NTM, MOSMO, MDGA2, TMEM178B, HPRT1, CHLSN, NFAT5, PPP2R5A, RIMBP2, KIAA1549, GNAO1, CCK, KCNK2, SORBS1, GNB5, PRKAR1A, QSER1, ST7, STX6, LAMP1, ASPNAT, EIF3A, ATP6V1B2, ACTN4, PARP8, PRUNE2, BRINP3, SPATS2, SOD2, ABAT, ATM, ZFPM2, GLRB, FAM135A, KIF5C, FAM219A, TPPP, ROCK1, RSU1, CCM2, HK1, AIDA, SPOPL, GRIN1, TAPBP, DNAJB1, FAM171B, UCHL1, BAALC, NFIC, SERF2, SPOCK1, IFI6, CLIP2, RTN4, GRIA4, RNF130, CDH9, UNC79, DYNLL1, SAT1, TOMM20, HS6ST2, RAD21, C8orf34, CAMK2B, MAPK1IP1L, MYL6, CIRBP, LUZP1, UNC80, PPP2CB, KSR2, DSCAM, MAP2, THY1, GAB1, PLEKHA5, ZBTB7A, HYCC2, BCL2L1, CLK1, REEP3, RHOBTB1, MT3, GRIN2B, DNAJC5, LRRC4C, PTPN12, LYST, SEL1L, SLC23A2, MARCKSL1, PNMA2, ATP2B2, HNRNPA2B1, ZNF708, LRRFIP2, MFAP3L, TIMP2, ANK1, EXOC6B, UNC13C, MAPRE2, NHERF2, GSTP1, MAP4K5, FAM168A, SPECC1, DUSP16, SOD1, KIAA1958, BCAN, MGLL, USP31, DIAPH2, CDC37, GNB1, SQSTM1, ZNF532, NIPAL2, PDXK, CDH6, STOX1, PRRC2C, MLIP, PTCHD1, AGBL4, LRRC8B, FOXP2, DNER, ST13, CCDC92, KCNT2, MBOAT2, HSPE1, HNMT, ABCD3, CDH13, NDRG4, RARB, HNRNPM, CEP85L, IRAG2, TPK1, MMP16, ARFIP1, SCN3A, MMP24OS, DAB1, SDC3, GOLM1, CSMD3, TTYH1, PFN1, SGK3, FLOT1, TNK2, NFIX, SPOCK2, GAK, BTBD7, CSMD1, DAB2IP, SYT1, PURA, ATCAY, AKAP12, WDR70, PRKCA, RAMP1, NAV3, ARRB1, LRRFIP1, NFIB, ZNF146, CORO2B, SKIL, LMTK1, ASXL3, LRRC8D, KIAA0825, SRCIN1, ALMS1, SP3, ZNF83, FCGBP, PLAAT1, TXNDC16, KCNMB2, RNASEH2B, TIAM1, CACNA1B, POLR2F, TSGA10, INF2, IFNAR1, ANKRD26, ACYP2, NPDC1, SMAP2, CNOT6L, ADAM10, NDST3, LRRTM4, FAM107A, TENM3, CPLX2, NOVA1, FAR1, COP1, PCSK1N, CYP1B1, PCDH11Y, ASPH, LRFN2, PAK2, TLE5, NDUFV2, ATXN7, STRBP, STX12, SLC41A2, TAB2, CACNA1C, TTLL11, AK5, GULP1, SEPTIN9, ETS2, TCAF1, ARHGEF4, MAP4, ABI2, SYT17, RNF220, DNAJC6, TOP6BL, XKR4, RBPJ, CNTN3, CRIP2, ATP1B1, RAB7A, CAMK2G, SLC2A13, ATP1A3, SIRPA, WNK2, CORO1C, ZMAT1, BMERB1, PTPRS, UBE2K, REEP5, CYSTM1, BHLHE40, NUAK1, ITPRID2, PPA1, PPP4R2, LY6E, OPCML, ACSL6, CNOT8, HERC2, NGRN, PGAP1, ANO3, LRFN5, NPTXR, R3HDM1, EGFL7, ASRGL1, TASOR
Column: 401_2026_2981_MOESM4_ESM.xlsx-EX_E4_vs_E3_LB-_L4-Gene

Genes (289): CSTPP1, ENO1, TIMP2, PKM, MTURN, HES4, RANBP17, INF2, HTR1E, MPZL1, SQSTM1, SCAMP5, OPTN, CDC14B, COMMD10, DSCAM, AFF2, BMERB1, PCDH15, CDH9, FNBP4, NFIX, CLEC2D, RHOB, MLIP, SV2A, CDH12, CAMK2B, INVS, IFNAR1, STOX1, ITPK1, C1S, PCSK1N, CEMIP2, CDHR3, SLC3A2, CAMK2G, UBXN2A, SV2B, SOD1, PPFIBP1, KIAA1958, ARHGEF17, TET2, PHC2, CHORDC1, AVL9, GLRB, FAR1, CAPZA2, PRR16, C8orf34, KCNAB2, PTCHD4, GNB1, RAB7A, LAP3, BEX3, ASPNAT, ATF7, CRIP2, GSTP1, CORO1C, PCDH11Y, ATM, PRKAR1A, ATP2B2, CACNA1C, QSER1, FAM135A, CNOT6L, PTPRS, ASRGL1, ZFYVE16, BCL2L1, SUN2, NDRG4, ST8SIA1, FAM171B, SLAIN2, MIPOL1, CNOT8, CLK1, HECTD2, DYNLL1, SCN9A, JMJD1C, ISG15, SCN3A, VASH1, ATP5F1E, SEPTIN9, NUAK1, LRRTM4, NPTXR, SIPA1L1, PPP2CB, INTS6, NGRN, OSTF1, REEP5, VOPP1, SCD5, SLC23A2, SMAP2, MYL6, ZNF708, TCF12, ATP6V0C, PTMS, TAPBP, GRIA2, KIF5C, MTSS2, FAT3, MARCKS, CXCL14, MYT1, NFE2L2, CLSTN1, VWC2, ZNF146, CEP112, CTNNAL1, SYT14, ZNF804A, FRYL, UNC80, CNTN3, CCDC85B, USP47, AIDA, MGAT4C, NPTN, MIS18BP1, XYLT1, ARHGEF4, SEC24D, POLR2F, BTBD7, BRINP3, ACTR3, COLGALT2, GNB5, OPCML, CHLSN, STK38, PALMD, SOD2, OSBPL10, TOP6BL, FAM107A, RYR3, ZFPM2, ARMC9, MFAP3L, ITPRID2, LMTK1, SP3, ZNF706, CLIP2, IRAK1BP1, NHERF2, RNF220, SAT1, CTBP2, UNC5C, DNAJC5, NAV3, ZBTB7A, ZNF83, JUND, PNMA2, EGLN1, ACTN4, WARS1, STK24, PPA1, RNPC3, LRRC8C, GABRG3, GNAO1, PTK2, ROCK1, LRRC8D, P2RX7, MARCKSL1, GNG7, SLC2A13, PIAS2, C2CD2, PRIM2, ZNF365, SLA, TPK1, IFI6, AGPAT4, RFTN1, ITSN1, AP1B1, TXNDC16, DIAPH2, HNMT, TOMM20, EEIG2, EGFL7, CEP126, BHLHE40, CTSB, ZMAT1, SOS2, GUK1, FAM219A, NFIB, PLAAT1, UBE2K, SERF2, NCDN, FCGBP, CIRBP, DNAH7, GAS7, KIDINS220, SDC3, DNAJC6, HERC4, TAB2, ADAMTSL1, PPP2R5A, GAK, ATF7IP2, RANBP9, DLG1, PURA, C21orf91, CDH6, SPATS2, RGS7, COTL1, JCAD, SCD, ADAR, PPP4R2, NDUFA13, PLEKHA5, FOXO3, IRS1, GAB1, CPLX2, SYN2, LY6E, CCDC92, RORB, KLF9, GULP1, STX6, NDUFV2, PLCG2, NOVA1, CCK, STRBP, UNC13A, PFKP, EML1, NIPAL2, TPPP, PTPN12, QDPR, CCND3, NPDC1, UCHL1, SPOCK2, ABAT, RHOBTB1, NFIC, PCF11, ROBO2, RAMP1, ASXL3, PGAP1, SMAD7, BAALC, LAMP1, R3HDM1, CYSTM1, SORBS2, DNM1, TAFA2
Column: 401_2026_2981_MOESM4_ESM.xlsx-EX_E4_vs_E3_LB-_L5-Gene

Genes (130): ASRGL1, FAR1, SOD1, TPPP, TRIM2, COMMD10, ATP6V0C, DYNLL1, SPOCK2, GNG7, P3H2, BMERB1, JPH4, OLFM1, CNTN3, SLC38A2, KIF5C, PRRC2C, USP25, NPTXR, GSTP1, PURA, ARL5A, PCSK1N, DNAJC5, ASPNAT, DCLK1, CLK1, ATP1B1, CIRBP, DKK3, PTPRD, BAIAP2, TSPYL1, RNASEH2B, REEP5, SYT17, PATJ, PGAP1, DSCAM, ANKS1B, PTPN12, DNAJC6, GAS7, RAB40B, ITPK1, PKIG, GNAO1, PTPRS, UCHL1, MTCH1, NFIX, KIAA1549, PDE1A, CALM3, CTSB, EGLN1, SERF2, PRKAR1A, NDUFA13, ATF7IP2, LRRC4C, NDRG4, NGRN, CHN1, HNRNPM, CLIP2, ASXL3, FSTL5, PCNX2, CAMK2B, WARS1, DLG2, COTL1, TOMM20, ADAR, AFF2, CCDC85B, RNPC3, LYST, GRIN2B, NFIB, CCK, ATP2B2, POLR2F, ATP13A3, FAM135A, AK5, STOX1, P2RX7, SLC3A2, NPDC1, CAPZA2, SCN3A, PNMA2, GUK1, SCAMP5, PPP4R2, GNB1, JUND, MAP2, SLC23A2, CORO1C, NCDN, R3HDM1, ENO1, QDPR, APP, IDS, CHORDC1, TAPBP, MLIP, FAT3, UNC80, ENO2, CEP126, MKLN1, RTN4, PPA1, MAP1B, SEPTIN9, BEX3, IFI6, SOD2, SPOCK1, SYT14, LY6E, CPLX2, TAB2, PCDH11Y
Column: 401_2026_2981_MOESM4_ESM.xlsx-EX_E4_vs_E3_LB-_L6-Gene

Genes (5): FLRT2, NFAT5, HSPB1, DTNA, NTRK2
Column: 401_2026_2981_MOESM4_ESM.xlsx-AS_E4_vs_E3_LB_L23-Gene

Genes (23): VIM, RANBP3L, GJA1, SORBS1, NTRK2, GFAP, FAM171B, ZHX3, RNPC3, SERPINE2, DST, ETNPPL, ID4, MLC1, PLPP3, TNIK, PTGDS, FTL, CLU, DTNA, BAG3, GRAMD2B, ITM2C
Column: 401_2026_2981_MOESM4_ESM.xlsx-AS_E4_vs_E3_LB_L4-Gene

Genes (23): TLR4, INTU, STON2, PREX2, SLC39A12, PPP2R5A, BMPR1B, ADCY2, PALLD, FYN, COL21A1, GRAMD2B, STOX1, ENTREP1, MAML2, PSAT1, ZMAT1, SOD1, TNIK, CRB1, FAM171B, PEBP1, SOD2
Column: 401_2026_2981_MOESM4_ESM.xlsx-AS_E4_vs_E3_LB_L5-Gene

Genes (6): FAM107A, APOE, GFAP, ATP1B2, PTGDS, PSAP
Column: 401_2026_2981_MOESM4_ESM.xlsx-AS_E4_vs_E3_LB_L6-Gene

Genes (15): TNIK, DNAJB1, ITSN1, NFIA, SOX9, PSAP, DTNA, LGI4, ID4, NPTN, TPD52L1, GRAMD2B, HSPB1, FAM171B, RHOBTB3
Column: 401_2026_2981_MOESM4_ESM.xlsx-AS_E4_vs_E3_LBsur_L23-Gene

Genes (6): ITM2C, DTNA, PSAP, RANBP3L, APOE, ADD3
Column: 401_2026_2981_MOESM4_ESM.xlsx-AS_E4_vs_E3_LBsur_L4-Gene

Genes (53): RYR3, ADIRF, SPOCK1, BAALC, PALLD, BMPR1A, FCGBP, DNAH7, SORBS1, TAB2, RFTN2, MYL6, PREX2, BMERB1, ETNPPL, PEBP1, STOX1, NUDT3, SLC14A1, SRGAP1, SYT17, FUT9, RNF220, ITSN1, MKLN1, PSAP, NDUFA13, MDM4, FAM171B, RTN4, SOD1, PRKAR1A, STK24, KIDINS220, NEO1, APCDD1, RANBP3L, RNPC3, ENO2, GRAMD2B, PTCH1, STON2, CLK1, ZMAT1, SOD2, TLR4, ADCY2, TAPBP, BMPR1B, NFIB, CAPZA2, FYN, NHSL1
Column: 401_2026_2981_MOESM4_ESM.xlsx-AS_E4_vs_E3_LBsur_L5-Gene

Genes (193): SORBS1, NPTXR, SLC2A1, GUK1, FAM135A, PTPN12, NUDT3, PALLD, TOP1, FYN, DAPK1, CD46, GCC2, FAM107A, PTCHD1, PTK2B, SNX13, FLRT2, WDR70, RFX4, ANO6, MED13L, CFL1, DNAH7, PRRC2C, COL21A1, RAMP1, CD63, CNKSR2, PALM, RHOQ, FAM171B, ATP10D, DNAJC5, ATP13A3, ZMAT1, TIMP2, TMEM123, CAPN2, BEX3, NFE2L2, NCAN, ZBTB7A, BMERB1, ASPNAT, AAK1, BTBD7, UMAD1, CCDC85B, PPP2R5A, HPCAL1, CHIC2, PHF10, JMJD1C, HSPH1, ADIRF, HTRA1, PCSK1N, TNK2, TAPBP, ENO1, ENO2, CCDC92, UBE2F, ATP13A4, DNAJB1, ZNF638, ITSN1, CDH20, TAB2, MAX, NGRN, FCGBP, NFAT5, ATP6V0C, KIAA1958, TGFB2, BAALC, SPARC, SAT1, BCAN, ARFIP1, JUND, MGAT4C, SPOCK2, VAMP2, PHYHIPL, NHS, COL5A3, ABCC9, KCNJ10, PTMS, EGLN1, EZR, SP3, ZNF462, MFAP3L, HNRNPM, SKIL, PFN1, R3HDM1, TMSB4X, GRIA2, MT2A, IFI6, SCD, VEZF1, MARCKSL1, LRRFIP2, BAG3, OLIG1, TSPYL1, SOX2, ST13, CALM3, NPDC1, GNB1, OPHN1, PIAS1, IFNAR1, NPTN, UGP2, LGI1, DIS3L2, GAB1, TNS2, SLC16A9, ST7, ARL5A, KIF2A, NDRG4, IDS, MBNL1, MKLN1, ZNF532, CLK1, MARCHF3, AEBP2, HSP90AA1, NCDN, STOM, TASOR, OLIG2, RFTN2, PRKAR1A, NFIB, DIP2C, RAB40B, MDM4, FGF2, GRAMD1C, ZFYVE16, CLASP2, WDR49, GNAO1, GSN, CMYA5, FOXO1, GSTP1, TXNIP, MAML2, SDC3, MAPK10, MTERF1, RNPC3, RBM25, RHEB, CAPZA2, ARHGEF6, DOCK7, SLC14A1, ZNF706, PIP4K2A, AFF1, DNAJC6, FUT9, HSPA2, MARCKS, CEP126, ITPRID2, COTL1, PTPRS, NCS1, RAPGEF3, QDPR, KLHL32, SLC1A3, CXCL14, CCNH, PNMA2, CLIP2, ATF7, OLFM1
Column: 401_2026_2981_MOESM4_ESM.xlsx-AS_E4_vs_E3_LB-_L1-Gene

Genes (166): MDM4, FUT9, TAPBP, PTCHD1, NDRG4, PTMS, STK38, NFE2L2, IFI6, MGAT4C, QSER1, BEX3, KIAA1958, ZFYVE16, SERF2, TMEM123, PPP2R5A, PKM, NFATC3, SIPA1L1, NWD1, NFAT5, PSAP, MFAP3L, DNAH7, BCAN, GRAMD2B, CALM3, ASPNAT, STK24, RAMP1, LRRC4C, GSTP1, GNB1, GAB1, BMERB1, GSN, BAG3, SOD2, RFTN2, SAT1, P2RX7, SORBS1, ADCY2, NFIB, SCD, KLF9, RAB40B, EZR, ZMAT1, MEIKIN, NUDT3, SELENOW, GNAO1, PADI2, ADIRF, ICA1L, SLC3A2, BAALC, CXCL14, FIGN, TOX, ENO1, RNPC3, PURA, CAPZA2, STOX1, MAGI2, REV3L, PRRC2C, PEBP1, PALLD, TET2, NPTN, DNAJC5, PLEKHB1, DKK3, RNASEH2B, MAP4K5, DNAJB1, STXBP6, HSPA2, FAM171B, RAB7A, KCNJ10, RHOB, SDC3, CCDC85B, TMSB4X, HNRNPA2B1, ITSN1, RNF220, NCAM2, DYNLL1, ATG7, ARMC9, PLCG2, BHLHE40, DOCK7, PNMA2, SOD1, EXOC6B, FAM184A, POLR2F, PTPN13, RHEB, ZC3H12C, TLR4, HPCAL1, CRIP2, AFF1, RANBP3L, CDC14A, PTPN12, ST7, NPDC1, RFX4, SLC14A1, TSGA10, FLOT1, SPOCK2, NAV3, ACTN4, HTRA1, CHST9, CDC14B, ATP6V0C, CLK1, TNS2, TGFB2, GRAMD1C, WDR49, GUK1, STON2, ST13, PRXL2A, QDPR, IRAK1BP1, ZNF146, TXNIP, SPATS2, CLIP2, FTH1, ZNF638, NCAN, TAB2, SP3, NDUFA13, RHOBTB3, ENO2, ITPRID2, CCND3, CRB1, ITGB4, FAR1, PTPRS, PPA1, FCGBP, NPTXR, TTYH1, KIF6, PRKAR1A, GABRG1, IL6R, ABR, NTRK2
Column: 401_2026_2981_MOESM4_ESM.xlsx-AS_E4_vs_E3_LB-_L23-Gene

Genes (101): FCGBP, SOD2, GNB1, GJA1, IFI6, FAM171B, SERF2, NFIB, KIAA1958, DNAH7, PTPN12, DGKG, SUGCT, FUT9, MAP4K5, P2RX7, DNAJC5, TAPBP, ADIRF, SORBS1, PARD3B, ZMAT1, STON2, DTNA, RAD21, MKLN1, CLK1, NDRG4, ABR, WDR70, CLIC4, MEIKIN, DNAJB1, TAB2, FLOT1, CCDC85B, RYR3, MFAP3L, QSER1, TSGA10, HNRNPM, QDPR, RFX4, SOD1, GRAMD2B, CLIP2, ABCD3, RNPC3, NDUFV2, HTRA1, PTMS, NDUFA13, GSTP1, PPA1, LRRC3B, SGK3, ADCY2, KLF9, RFTN2, BHLHE40, PTCHD1, NPDC1, PRKAR1A, ASPNAT, AEBP2, BMERB1, GNAO1, BTBD7, NFE2L2, ITPRID2, NTRK2, STOX1, CAPZA2, GFAP, RHEB, ATM, BAALC, GUK1, AKAP12, LGALS1, DNAJC6, RNF220, ITSN1, PKM, ST13, ENO2, MBOAT2, SPOCK2, STK24, TMEM123, ZNF706, NAV3, WDR49, TLR4, GAB1, IFNAR1, SCD, ABCA1, ARL5A, RANBP3L, FAM135A
Column: 401_2026_2981_MOESM4_ESM.xlsx-AS_E4_vs_E3_LB-_L4-Gene

Genes (203): MAF, CEP126, RHEB, ZMAT1, WDR49, AIDA, ST13, DIP2C, HTRA1, STON2, PPP2CB, MT2A, COMMD10, ITSN1, BHLHE40, SQSTM1, RNF220, GAB1, ADIRF, OLFM1, LAP3, ASPNAT, RAB7A, EGLN1, DNAJC6, SLC16A9, NDRG4, DTNBP1, BEX3, COL21A1, PPP2R5A, KIAA1958, SAT1, ASRGL1, ASPH, SEPTIN9, HSPA2, PURA, NFIX, DOCK7, QDPR, CYSTM1, NAV3, GNB1, LRRC3B, SORBS1, ICA1L, IFNAR1, CHST9, COTL1, CXCL14, GNA13, RANBP3L, NFE2L2, MARCKS, RHOQ, PLEKHB1, PRKAR1A, RFX4, SIPA1L1, MT1E, VOPP1, CORO1C, SLC14A1, CALM3, MARCKSL1, BMPR1A, C3, SLC1A3, BCAN, MGLL, GNB5, RHOB, MTSS2, ADAR, SPI1, DGKG, SDC3, CCDC92, ATM, TIMP2, SUN2, HNRNPM, PGAP1, MFAP3L, CTBP2, NGRN, TLR4, ATP1A2, TAB2, DNAH7, GNAO1, JUND, ETNPPL, ZFYVE16, ZNF146, BMERB1, INTU, DYNLL1, SLC6A1, NPDC1, ABAT, PPA1, ACTN4, FUT9, ST8SIA1, DNAJC5, CDC14B, CDHR3, EYA2, SERF2, POLR2F, SP3, FAM135A, STK38, ENO1, SLC2A1, ADCY2, ITPK1, PKM, CRB1, GRAMD2B, SOD1, SOD2, PSAP, RAMP1, TMEM123, EYA1, STXBP6, ZBTB7A, SLC25A18, PTPRS, BCL2L1, FAT3, DDX24, KIDINS220, DNAJB1, GUK1, NCAN, MAML2, MKLN1, TSPYL1, STOX1, CLIP2, ACSL6, MAP4K5, RFTN2, NDUFV2, MEIKIN, FCGBP, SCD, CARHSP1, ITPKB, DDR2, GSN, RNPC3, STRBP, CCDC85B, JMJD1C, PTMS, MYL6, WARS1, FAR1, COLGALT2, NWD1, TGFB2, FAM171B, BAALC, KCNJ10, STOM, CIRBP, ZNF708, SYT17, RYR3, CLK1, PNMA2, ATF7, TAPBP, CAPZA2, PTPN12, EGFR, ATP6V0C, GNG7, RAD21, NUDT3, QSER1, ZNF706, DKK3, MDM4, FAM107A, PEBP1, PADI2, GSTP1, SLC3A2, ATP5F1E, CKB, ENO2, TCF12, MGAT4C, ITPRID2, SPOCK2, GNG12, NFIB
Column: 401_2026_2981_MOESM4_ESM.xlsx-AS_E4_vs_E3_LB-_L5-Gene

Genes (152): RAB7A, SCD, CTBP2, ADIRF, RNF220, BMERB1, FAM171B, ASPNAT, BAG3, HNRNPM, PTEN, SPOCK2, UBASH3B, RNF130, PRMT2, BCL2L1, FAM135A, NFIB, GPD2, BMPR1A, TGFB2, MYL6, KIAA1958, MT2A, MERTK, HPCAL1, ARRB1, NDUFA13, SAT1, CHPT1, DNAJC5, NEO1, SYT17, RDX, SPI1, QDPR, BAALC, MFAP3L, ITSN1, ATP6V0C, MKLN1, FAT3, SERF2, RANBP3L, RFTN2, PIP4K2A, ATP5F1E, RHEB, SEPTIN9, ZC3H12C, CDC14B, TAPBP, ZMAT1, PPA1, ADAR, BHLHE40, GNB1, ITPK1, GSN, PTCHD1, PPP2CB, ITPRID2, DNAJB1, GSTP1, IFNAR1, TPCN1, RAMP1, PSAP, PTPRS, FCGBP, FAM107A, PPP4R2, DNAJC6, NPDC1, AFF1, SDC3, NTM, FUT9, GNG7, CORO1C, CCDC85B, PTPN12, CAPZA2, RNPC3, PRKAR1A, STOX1, PTCH1, CKB, ENO1, SOX2, ADCY2, GRAMD1C, GUK1, PKM, SLC6A1, ITPKB, RAD21, RHOB, CTSB, TIMP2, CD81, PFN1, ASRGL1, COTL1, STX12, SOD2, ARHGAP21, DYNLL1, LAP3, MAFF, LGALS1, CXCL14, CDC14A, EGLN1, MARCKSL1, STON2, NFE2L2, ARL5A, IRAG1, PURA, METRN, TAB2, GAB1, SAMD4A, NDRG4, WARS1, CYSTM1, C3, B3GAT1, PRRC2C, JUND, ETNPPL, CLIP2, GABRG1, FLRT2, SLC23A2, RAPGEF3, ARHGAP42, SLC2A1, RGMA, CLK1, MGLL, BAIAP2, KLF9, PLEKHB1, SP3, DST, SLC14A1, GRAMD2B, SLC16A9, DDR2, SOD1
Column: 401_2026_2981_MOESM4_ESM.xlsx-AS_E4_vs_E3_LB-_L6-Gene

Genes (25): TSPYL1, CPLX2, QDPR, IDS, CALM3, TMSB4X, NPTXR, PACSIN1, RTN1, VAMP2, ATCAY, C8orf34, JPH4, ZNF804A, CXCL14, PAK3, CCDC85B, PCSK1N, SCN3A, GNB1, SLC38A1, NDRG4, TSC22D1, PNMA2, CNTN3
Column: 401_2026_2981_MOESM4_ESM.xlsx-IN_E4_vs_E3_LB-_L1-Gene

Genes (5): CCDC85B, ASPNAT, FAM107A, SCN3A, QDPR
Column: 401_2026_2981_MOESM4_ESM.xlsx-IN_E4_vs_E3_LB-_L23-Gene

Genes (12): NDRG4, SPOCK2, PNMA2, ENO2, GAD1, ATP1B1, GNB1, ATCAY, CALM3, SCN3A, BMERB1, CCDC85B
Column: 401_2026_2981_MOESM4_ESM.xlsx-IN_E4_vs_E3_LB-_L4-Gene

Genes (66): ANK1, PCDH11Y, SCAMP5, ITPK1, SOD2, PRKAR1A, C8orf34, PNMA2, IFI6, SQSTM1, ADAR, GNAO1, PTPRS, GNB5, DNER, CPLX2, ENO2, TSPYL1, PEBP1, SLC6A1, SNAP25, BEX3, ATP1B1, CLIP2, CKB, GNB1, CXCL14, NPDC1, CCK, MARCKSL1, SPOCK2, BMERB1, UNC80, CALM3, FXYD6, PCSK1N, SYN2, MAF, DNAJC5, SYT14, RNPC3, CCDC92, NGRN, DNAJC6, ATP6V0C, GAD1, CEP126, TOX3, CCDC85B, KIDINS220, KIF5C, ASPNAT, TMSB4X, PURA, SPOCK1, ABAT, TAFA2, QDPR, ADARB2, GAS7, SIPA1L1, VAMP2, NDRG4, SLC44A5, PSAP, SCN3A
Column: 401_2026_2981_MOESM4_ESM.xlsx-IN_E4_vs_E3_LB-_L5-Gene

Genes (6): BMERB1, SOD2, PNMA2, CALM3, CXCL14, ATP1B1
Column: 401_2026_2981_MOESM4_ESM.xlsx-IN_E4_vs_E3_LB-_L6-Gene

Genes (10): PRRC2C, DNAJB1, MTUS1, PTPRD, GUK1, GSN, CCDC85B, RFTN2, TMSB4X, TASOR
Column: 401_2026_2981_MOESM4_ESM.xlsx-OLG_E4_vs_E3_LB-_L1-Gene

Genes (11): TMEM123, PPP2R5A, CLIC4, RNF130, TCF12, ATM, MTUS1, MDM4, ITPRID2, RFTN2, P2RX7
Column: 401_2026_2981_MOESM4_ESM.xlsx-OLG_E4_vs_E3_LB-_L4-Gene

Genes (41): SOD2, JMJD1C, DST, FMNL2, TAB2, LRRC8D, ZNF638, HNRNPM, ATM, ITPRID2, FAM171B, TMEM123, CTBP2, RNPC3, FAM135A, QSER1, DSCAML1, SLAIN1, DOCK10, PLPPR1, MFAP3L, TCF12, EXOC6B, ZMAT1, P2RX7, KIAA1958, LRP2, MDM4, ST13, RFTN2, NFE2L2, CLK1, PPP2R5A, BTBD7, SP3, MTUS1, ATF7, ZNF148, MTURN, NFIB, NCKAP5
Column: 401_2026_2981_MOESM4_ESM.xlsx-OLG_E4_vs_E3_LB-_L5-Gene

Genes (63): ZMAT1, ANKS1B, P2RX7, MTURN, KCNH8, LRRC8D, NEO1, PTPN12, RNASEH2B, STXBP3, TASOR, SOD2, CLK1, ARHGEF10, ITPRID2, EDIL3, TMEM123, ZNF608, MFAP3L, MKLN1, CTBP2, CHORDC1, PMP22, MTUS1, RNF130, MORC3, RAPGEF3, FAM171B, PLPP4, IFNAR1, DST, TPCN1, HSP90AA1, RNPC3, ARRDC3, NFIB, REEP3, PHF10, HEPACAM, PAK2, ATM, DOCK10, HNRNPM, H2AC6, PRRC2C, QSER1, PPA1, MDM4, STMN1, RFTN2, TXNIP, PTPRD, ITGA2, DENND5A, MAFF, TET2, TCF12, PON2, TBC1D12, SLAIN1, PTEN, NIPBL, NFE2L2
Column: 401_2026_2981_MOESM4_ESM.xlsx-OLG_E4_vs_E3_LB-_L6-Gene

Genes (6): GAD1, ATCAY, SCN9A, IFI6, PLAAT1, DSCAM
Column: 401_2026_2981_MOESM4_ESM.xlsx-OPC_E4_vs_E3_LB-_L4-Gene

Genes (25): MEGF11, SOD2, MYT1, HTRA1, P2RX7, SCN9A, MARCKSL1, ENO1, RFTN2, PLPPR1, MTSS2, ABAT, XYLT1, CHST9, RAMP1, SCN3A, BMERB1, BAALC, GAD1, SDC3, BCAN, GNB1, CLIP2, LRRTM4, FERMT1
Column: 401_2026_2981_MOESM4_ESM.xlsx-OPC_E4_vs_E3_LB-_L5-Gene

Genes (10): SCN3A, DSCAM, MARCKSL1, ADARB2, SOX2, RFTN2, BMERB1, LRRC4C, SOD2, PSAP
Column: 401_2026_2981_MOESM4_ESM.xlsx-OPC_E4_vs_E3_LB-_L6-Gene

Genes (27): APOE, SOD2, CLEC2D, FLI1, IL18, RUBCNL, TSPYL1, MARCKS, MRC1, PCSK1N, ATM, TMSB4X, CCDC85B, FCGBP, DIAPH2, DNAJB1, IFI6, MDM4, TAB2, TAPBP, LPAR6, GUK1, SKIL, CPLX2, GNB1, CPED1, GSN
Column: 401_2026_2981_MOESM4_ESM.xlsx-MG_E4_vs_E3_LB-_L1-Gene

Genes (20): ARL5A, ATM, RNASEH2B, FMN1, CMKLR1, MIS18BP1, DIAPH2, TAB2, P2RX7, PLA2G4A, FCGBP, PAK2, AIDA, CLEC2D, TPK1, HPGDS, LY96, BLNK, MRC1, TLR4
Column: 401_2026_2981_MOESM4_ESM.xlsx-MG_E4_vs_E3_LB-_L23-Gene

Genes (12): FCGBP, TAB2, CPED1, CD86, IL18, CLEC2D, TGFBR2, IFNAR1, ATM, P2RX7, MRC1, DIAPH2
Column: 401_2026_2981_MOESM4_ESM.xlsx-MG_E4_vs_E3_LB-_L4-Gene

Genes (59): CTBP2, ATP6V0C, CD74, PSAP, WARS1, ATM, CLIP2, LRRC8D, TLR4, AIDA, P2RX7, SERPINE1, PURA, ZNF706, CAPZA2, SPI1, QSER1, C3, ZNF148, TAB2, LAP3, SOD1, FLI1, COMMD10, TMEM156, GUK1, OTULINL, IFI6, TAPBP, TET2, CLEC2D, TSPYL1, SOD2, AOAH, HNMT, NLRP1, CPED1, FAM135A, QDPR, COTL1, SAT1, CYBB, CMKLR1, LYST, NAV3, ENO1, C1QB, MRC1, GSTP1, MED13L, SYT17, SQSTM1, IFNAR1, CCDC85B, PGM5, TGFB1, CALM3, DIAPH2, SLC3A2
Column: 401_2026_2981_MOESM4_ESM.xlsx-MG_E4_vs_E3_LB-_L5-Gene

Genes (53): SLC3A2, TAB2, SQSTM1, NFKBIA, CD74, SH3TC1, P2RX7, CLEC2D, VSIG4, TET2, PTEN, PFN1, DIAPH2, RNF130, UBASH3B, GUK1, ITPKB, CYBB, MTUS1, SPI1, IPCEF1, JUND, PCNX2, ATP6V0C, GNG7, P3H2, CTSB, ARL5A, SYT17, GCNT2, SAT1, TGFB1, COTL1, LCP1, CAPZA2, PPA1, MX1, IFI44L, PRRC2C, RIN3, FCGBP, PKM, H2AC6, LAP3, ENO1, PSAP, WARS1, TXNIP, CD63, GNB1, TAPBP, ARPC1B, ZMAT1
Column: 401_2026_2981_MOESM4_ESM.xlsx-MG_E4_vs_E3_LB-_L6-Gene

Genes (7): ATM, RBPJ, RTN3, AGPAT4, PIAS2, GAB1, ARF1
Column: 401_2026_2981_MOESM5_ESM.xlsx-EX_E4_vs_E3_LB_Down_L5-Molecules

Genes (8): SLITRK5, CACNA1D, SH3GLB1, P2RX7, ITSN1, MDM4, LRRTM4, LRRC7
Column: 401_2026_2981_MOESM5_ESM.xlsx-EX_E4_vs_E3_LBsur_Down_L4-Molecules

Genes (171): LGI1, CSRP1, GNAO1, SAMD4A, SEPTIN9, OLFM1, SP3, GAB1, ID3, MAFF, KIF5C, RDX, PURA, HERC4, CKB, KIAA1958, NFE2L2, SAT1, PLEKHB1, DOCK7, DKK3, SPP1, SIPA1L1, RAMP1, ZFHX3, CD74, HNRNPM, MT3, SPI1, ZMAT1, FCGBP, MTCH1, NAV3, CIRBP, RAPGEF3, CALM3, FGFR3, ZBTB7A, BAALC, MGAT4C, LGALS1, MYL6, RAB7A, PPA1, SLC14A1, PIP4K2A, CXCL14, MAPK1IP1L, STOX1, GJA1, CCDC85B, SCD, ATM, SOD1, RNF130, HNRNPA3, MGLL, MT2A, ATP6V0C, GNB1, MTUS1, LRRC8D, YY1, COL21A1, LAP3, PTEN, SOD2, SQSTM1, ASRGL1, ADCY2, METRN, C3, CD44, GUK1, MARCKS, APOE, NDRG4, LRRC3B, CYSTM1, EZR, SLC3A2, NGRN, SDC3, WDR70, PTMS, RFX4, ATP5F1E, ZCCHC24, TPCN1, RNPC3, DRC11, CDHR3, SCARB2, CLIP2, DIP2C, SMG1, ADAR, AFF1, KLHL32, PRKAR1A, TAPBP, IDS, DYNC1LI2, ITPK1, SLC16A9, ARL5A, ST8SIA1, RYR3, FAT3, SERF2, ENO1, IFNAR1, BCAP29, ITPKB, KIAA0319, BAIAP2, IFI6, DDR2, PKM, ARRB1, RAD21, PCSK1N, RAB40B, RNF150, MTSS2, AQP4, RFTN2, ARHGAP29, NHS, RGMA, LYST, SYT17, NPTXR, FTH1, NUDT3, JUND, SOX2, COTL1, TSPYL1, DTNBP1, PSAP, CST3, TAB2, ATP1A2, TSC22D1, GSTP1, PPP2R5A, BCAN, SLC15A2, NCDN, NEO1, BMERB1, CLIC4, TMEM123, RAB1A, QDPR, TLR4, ATP13A4, ASPNAT, SOS1, ATF7, TOX, CTSB, CORO1C, RHOQ, GSN, CAPZA2, FAM171B, ETNPPL, BRINP3, MAP1A
Column: 401_2026_2981_MOESM6_ESM.xlsx-AS_E4_vs_E3_WM-Gene

Genes (119): YY1, SOS1, MTMR2, DNAJC5, ADAR, SLC3A2, TAPBP, BAIAP2, RAB7A, EIF4A1, RNF150, KCTD12, LCP1, SAT1, CIRBP, MYL6, JUND, MRC1, YWHAG, MTUS1, CD63, FAM107A, C1QB, ASRGL1, GNB1, LAP3, PURA, ITPRID2, SQSTM1, ZFHX3, ITPK1, OAZ1, CCDC85B, NGRN, HCLS1, TMIGD3, CPED1, SH3RF3, SYT6, CYBB, CXCL14, C3, ACTR3, COTL1, IPCEF1, LRRC8D, LRRC8C, CORO1C, QDPR, ZMAT1, PDE3B, VEGFA, NAV3, SH3TC1, PFKFB3, CYFIP1, SOX2, SERF2, MX1, TGFB1, IFI6, SYT17, RSRP1, BNC2, TPCN1, KBTBD12, SPOPL, OLFM1, S100A11, ZBTB7A, LYST, CRYAB, PRKAR1A, SNCA, TXNIP, VSIG4, CLIP2, SGK1, MARCKS, CD74, MAF, CLIC2, ATP1B1, ATM, HNRNPA3, ENO1, HERC4, TSPYL1, WDR70, HPRT1, EZR, PSAP, P2RX7, CLEC2D, PPA1, APBB1IP, PKM, ARPC1B, CAPZA2, TPK1, GFAP, FTH1, PIP4K2A, SPI1, TIMP2, GAP43, ATP6V0C, GUK1, GSN, WARS1, PCSK1N, CPLX2, ISG15, GSTP1, MAML3, HAVCR2, IFI44L, PFN1, FOXP2
Column: 401_2026_2981_MOESM6_ESM.xlsx-MG_E4_vs_E3_WM-Gene

Genes (172): FA2H, SOD2, DENND5A, LRRC8C, SLC31A2, PGAP1, HIPK2, ADCY3, MT2A, ATP13A4, TMEM144, PRRC2C, TPCN1, P2RX7, GUK1, TET2, SKIL, WDPCP, RHOQ, RABGEF1, MAFF, ZNF148, PTEN, GSTP1, SORCS2, HAVCR2, ZMAT1, IFNAR1, RNF217, BTBD7, SORT1, ZC3H12C, MAGI2, ITPRID2, KLHL32, PXK, TAB2, ABCD3, NFE2L2, KIF6, ZNF532, SP3, ARSB, AAK1, ZNF451, PLEKHH1, GON4L, PTPN12, ASRGL1, DOCK10, PTBP2, SLC24A2, SRGAP1, WDR70, CSNK1G3, CCDC85B, GATAD1, PIP4K2A, JUND, ZNF608, PPA1, APOE, ARRDC3, EML1, NFIB, TLR4, CEP126, NIPBL, SRRM1, HSPA8, KAT6A, GAB1, ARHGAP21, FAM107A, IFI6, RNF130, EVI2A, VPS8, ASPNAT, MTUS1, ENPP2, ZC3H7A, GRIA4, ATG7, RFTN2, MDM2, FAXDC2, RNPC3, AFF1, PLPPR1, CPD, APOD, ANKRD26, DENND4C, RSRC2, SLC3A2, COTL1, HSPA2, LYST, SPOPL, NAV3, FAT1, RAPGEF3, CTBP2, DIP2A, ATF7, PON2, RDX, ATP8A1, MAX, MDM4, KIAA1958, PRKAR1A, QSER1, SMG1, TMEM123, FUT9, PTPRD, ZNF638, SOS1, ZNF146, CCK, ELOVL7, PIAS2, FMNL2, LRRC8D, TLN2, GRM3, TXNIP, C21orf91, DDX10, CYP7B1, HECTD2, TSPYL1, CHORDC1, CLMN, FAM171B, SNX13, HSP90AA1, CLIC4, COMMD10, AIDA, PIKFYVE, CPLX2, MAML3, CLIP2, SIPA1L1, MEIS1, JMJD1C, UBA6, SAT1, RSRC1, NAALADL2, MOSMO, HNRNPM, BLTP1, HHATL, FRMD4B, TULP3, CEP350, FAR1, DIP2C, TANK, ABCA2, SAMHD1, AFG2A, HSPH1, OLIG1, NEO1, PDE7A, UBE2W, TRIM59
Column: 401_2026_2981_MOESM6_ESM.xlsx-OLG_E4_vs_E3_WM-Gene

Paper: PMC12835040 (part 4 of 6)
